Gene lists read by software from the paper's tables and supplementary files (Rummagene). Names were converted to human gene symbols, whatever the organism studied; row order is not kept.

Genes (33): KIFC1, MET, KRAS, MYH9, TIMP3, EZH2, SOCS6, BCAT1, VEGFA, RASAL1, STK11, FOXM1, CXCR4, FBXW11, NUMB, TGIF1, RASSF1, PTEN, WIF1, PLK1, EGR3, FOXA2, PLOD2, LMX1A, CBX2, SRPK1, HDAC2, CPEB4, LATS1, HMGA2, RASSF8, PTPN9, SND1
Column: v1.xml-Table_1-Target_Genes

Paper: PMC13804791
